Paper: PMC7905656
Source: Rummagene, which extracts columns of genes from supplementary tables. Genes are given as human symbols even where the study used another organism, and not in the table's order.

Column: 13287_2021_Article_2185.nxml--Gene_symbol
Caption: the expression of the chosen EPC-related markers in peripheral blood as shown in Table **2**  Most significant EPC-related genes found by ANOVA between ECFCs and other three types of endothelial cells: most variable EPC-related genes found to be significant by ANOVA between ECFCs (in peripheral blood) and three distinct groups of endothelial cells: HUVECs, adipose, and skin from transcriptome dataset GSE55695. The table shows gene symbol with their relative Illumina identifier, also ratio obtained from the Fisher statistics, and their corresponding corrected p value was adjusted for the multi-testing errorsVEGFCBMP4NOTCH2SEMA3FPLAURPDGFABMP2PDGFCSEMA6ANOTCH4SEMA3APECAM1TNFNOTCH1MIR21MIR34ANRP1EFNB2SEMA5A
Genes (17): BMP4, PECAM1, SEMA3A, SEMA5A, NOTCH2, NOTCH4, NRP1, BMP2, EFNB2, SEMA3F, VEGFC, SEMA6A, TNF, PDGFA, NOTCH1, PDGFC, PLAUR
